Paper: PMC4351743
Source: Rummagene, which extracts columns of genes from supplementary tables. Genes are given as human symbols even where the study used another organism, and not in the table's order.

Column: v1.xml-Table_1-Unnamed_0
Genes (9): MT-ATP8, MT-CO2, MT-CO3, MT-ND2, MT-ND3, MT-ND4, MT-ND4L, MT-ND5, MT-ND6
